Gene lists read by software from the paper's tables and supplementary files (Rummagene). Names were converted to human gene symbols, whatever the organism studied; row order is not kept.

Genes (11): RBM47, PTPRQ, FAM20C, ITGA9, TENM2, KCNAB1, KCNQ1, KBTBD2, PDE6H, EPHA6, ATP13A5
Column: 12967_2022_Article_3817.pdf-4-Gene

Genes (15): PDE6H, CCSER1, RBFOX1, KCNAB1, EMC3, DKK1, KCNQ1, SLC7A5, CBLN1, CRELD1, PTPRQ, EPHA6, SIRPA, TENM2, ITGA9
Column: 12967_2022_Article_3817.pdf-5-Gene

Genes (11): KCNQ1, NKAIN2, EPHA6, ITGA9, RAD23B, PTPRQ, NUDT12, ADCY8, CDH26, SLC2A7, CDH12
Column: 12967_2022_Article_3817.pdf-7-Gene

Genes (16): ATXN7L1, LAMA2, NPC1, ZNF423, CRELD1, DPP6, RBFOX1, GRIP2, KAZN, ZCCHC17, CCSER1, POLR1F, EMC3, SLC7A5, KCNQ1, TTK
Column: 12967_2022_3817_MOESM1_ESM.docx-1-Table_S2_Association_analysis_of_SNPs_potentially_associated_with_the_level_of_cIMT_among_different_participants_3; 12967_2022_3817_MOESM1_ESM.docx-2-Table_S3_Association_analysis_of_SNPs_potentially_associated_with_the_level_of_cIMT_among_different_participants_3
Caption: SCA was significantly higher among PWH than HIV-negative counterparts (36.39% vs. 28.49%, P < 0.00**1**)  Additional file 1: Supplemental material

Paper: PMC9764595
